Gene lists read by software from the paper's tables and supplementary files (Rummagene). Names were converted to human gene symbols, whatever the organism studied; row order is not kept.

Genes (31): VPS25 PRKACA LPCAT1 CYP2S1 NUP160 GXYLT1 EEF1A1 ALYREF HADHB UQCRB LAMB2 PGM3 CDK6 UBE2D2 GFPT1 F2 RPL36 MRPL1 PIK3AP1 RASA1 ASL POLR2D APOA1 PPP1CB HMBS SF3A2 ATP5F1D NDUFV2 CTBP2 RHOA SNU13
Column: mmc3.xlsx-Sheet1-Symbol
Caption: were identified (uniprot database, https://www.uniprot.org/) (Table S2) and subjected to KEGG pathway annotation (https://www.kegg.jp/) (**Table S3**)  Table S3. KEGG pathway annotation, related to Figure 4

Paper: PMC10520442
